Paper: PMC6549569
Source: Rummagene, which extracts columns of genes from supplementary tables. Genes are given as human symbols even where the study used another organism, and not in the table's order.

Column: supp_mcs.a003772_Supplemental_Table_S1.xlsx-BCR480-GeneID
Caption: Supplemental Material
Genes (29): ADAMTS20, ADCY4, AKT1, CACNB3, CCDC89, CLCN1, CYP2S1, DDX11, DMD, ELFN1, EOMES, GRID1, HSPA12B, IPCEF1, KRT5, NAV1, NGEF, PCDHGC4, PIAS2, PIK3CG, PROCA1, PTK7, RNF157, SCN3A, SCUBE1, SPRR3, TJP1, ZC3H12D, ZNF212

Column: supp_mcs.a003772_Supplemental_Table_S1.xlsx-BCR481-GeneID
Caption: Supplemental Material
Genes (17): DUSP16, FLAD1, MUC17, NIM1K, NR0B1, NRARP, PIK3C2B, PRUNE2, RFX6, SDE2, SDK2, SLC44A3, SMTN, TP53, TTN, USH2A, ZBTB20

Column: supp_mcs.a003772_Supplemental_Table_S1.xlsx-BCR486-GeneID
Caption: Supplemental Material
Genes (19): CASP8, COG1, DIABLO, DSG3, DUSP4, ESCO1, FCRL5, FRMD8, IRGQ, MATN2, MTHFD2, OBSCN, PPP2R5E, RHOBTB3, SCAPER, SLCO4A1, SLFN13, TP53, VASH1

Column: supp_mcs.a003772_Supplemental_Table_S1.xlsx-BCR488-GeneID
Caption: Supplemental Material
Genes (19): ADAMTS2, AKAP9, AMDHD1, ARSI, ATG14, ERVV-1, FADS2, GLT1D1, LRTM1, MSL1, NKX6-2, PLEKHG4B, RALGAPA2, TAAR2, TAF12, TEX14, TJP2, TSPOAP1, XPOT

Column: supp_mcs.a003772_Supplemental_Table_S1.xlsx-BCR492-GeneID
Caption: Supplemental Material
Genes (5): ANKRD30A, CAPG, EDRF1, EFCAB6, TP53

Column: supp_mcs.a003772_Supplemental_Table_S1.xlsx-BCR494-GeneID
Caption: Supplemental Material
Genes (25): ABCA3, ATP8A1, CCDC22, DNAH8, ELAVL3, FADS2, FOSL2, HBQ1, HIP1, KLF5, L1CAM, NRXN3, OMG, PADI2, PCDH20, RNF213, SBSN, SEC16B, SON, STRADA, TCFL5, TP53, WDPCP, ZC3H3, ZNF217

Column: supp_mcs.a003772_Supplemental_Table_S1.xlsx-BCR495-GeneID
Caption: Supplemental Material
Genes (13): CCDC112, CNTN2, DBX1, FBXL18, GNRHR, MC4R, MYO19, NLGN3, NOS1, NPY5R, PIEZO2, TP53, ZBTB46

Column: supp_mcs.a003772_Supplemental_Table_S1.xlsx-BCR503-GeneID
Caption: Supplemental Material
Genes (18): ADAMTS9, AIPL1, ANKIB1, C1orf167, CAPS, CDKL1, DCAF1, ESYT2, FAR1, OR4K17, PKP2, REM2, RHBDF1, STX16, TLR4, TNIP2, TP53, WNK2

Column: supp_mcs.a003772_Supplemental_Table_S1.xlsx-TB39-GeneID
Caption: Supplemental Material
Genes (44): AGGF1, AGPS, ASAP1, ATG9B, CAMTA2, CD109, CDX1, CTNNAL1, DBX1, DOCK11, DRP2, DVL3, EGR4, ERF, FABP1, FZD9, GDF5, IARS2, IGF2BP2, ITM2C, KDM1A, KLF4, LAMA5, LIG4, MUC16, MYCL, PCOLCE, PLXNB2, PREX1, PTEN, PYGL, R3HDM1, RAB43, RASIP1, RBM7, SDK2, SPAST, TMEM165, TNN, TP53, TTN, YBX2, ZMIZ2, ZXDB

Column: supp_mcs.a003772_Supplemental_Table_S1.xlsx-TB52-GeneID
Caption: Supplemental Material
Genes (21): APC2, BICDL1, BRD3, CLPTM1, CXCR5, DNAAF3, DNAH6, FMN1, HTR3D, MAP3K21, MARCHF11, OR52B2, RGS22, SOX1, STUB1, TMEM107, TP53, TXNDC16, ZFHX3, ZNF215, ZNHIT6
